Gene lists read by software from the paper's tables and supplementary files (Rummagene). Names were converted to human gene symbols, whatever the organism studied; row order is not kept.

Genes (12): CCL2, CHI3L1, FGF23, HAVCR1, HGF, IGFBP7, IL18, LCN2, MMP1, MMP8, TNFRSF1A, VCAM1
Column: 12882_2020_1961_MOESM1_ESM.docx-0-Unnamed_0; 12882_2020_Article_1961.nxml--Unnamed_0
Caption: measurement and their interaction. Additionally, we used the intercept and slope as random effects. (**online Supplement**)  Additional file 1

Paper: PMC7388216
